Paper: PMC11823021
Source: Rummagene, which extracts columns of genes from supplementary tables. Genes are given as human symbols even where the study used another organism, and not in the table's order.

Column: 40959_2025_309_MOESM1_ESM.pdf-4-Protein
Genes (5): MMP2, TREML2, COL1A1, KLK6, CHIT1

Column: 40959_2025_309_MOESM2_ESM.xlsx-Fold_change-Differential_Expression_of_all_proteins_LVD_𝐸𝐹_55_vs_EF_55; 40959_2025_309_MOESM2_ESM.xlsx-Fold_change_no_EF_55-Differential_Expression_of_all_proteins_LVD_𝐸𝐹_55_vs_EF_55
Genes (72): TFPI, IL6R, CHI3L1, IL17RA, CCL15, EGFR, MMP3, CASP3, EPHB4, PLAUR, FABP4, TNFRSF1B, PGLYRP1, IGFBP1, GDF15, MPO, CTSD, CD163, CCL24, TFF3, CD93, DLK1, AXL, GRN, TNFRSF10C, SPP1, MB, ANPEP, MEPE, FAS, SCGB3A2, SELP, GP6, CTSZ, TNFRSF11B, HSPG2, CCL2, CNTN1, CDH5, ICAM2, PCSK9, AZU1, PI3, LTBR, SELE, RARRES2, IL1R2, PRTN3, SFTPD, TRRAP, CHIT1, TREML2, TNFSF13B, KLK6, PECAM1, COL1A1, TNFRSF14, PON3, ITGB2, CPB1, IL1R1, RETN, CSTB, IGFBP7, CPA1, MMP9, MMP2, CCL16, TIMP4, SPON1, TNFRSF1A, ALCAM
